Paper: PMC10257853
Gene lists read by software from the paper's tables and supplementary files (Rummagene). Names were converted to human gene symbols, whatever the organism studied; row order is not kept.

Column: 13148_2023_1514_MOESM1_ESM.doc-2-Transcription_factor_symbol
Caption: experimental datasets and the identified alterations were validated using publicly available datasets (Additional file **1**)  Additional file 1. Suppementary material
Genes (30): ASH2L, CBX8, CHD7, CTCF, EGR1, FOSL1, GABPA, HDAC2, JUN, JUND, KDM4A, KDM5A, NANOG, PHF8, POLR2A, RAD21, RBBP5, RFX5, RNF2, RXRA, SAP30, SIN3A, SP1, SRF, SUZ12, TAF1, TBP, TCF12, YY1, ZNF143
